Paper: PMC12399957
Gene lists read by software from the paper's tables and supplementary files (Rummagene). Names were converted to human gene symbols, whatever the organism studied; row order is not kept.

Column: v1.xml-TABLE_2-TRAIT
Genes (21): PREP TBX15 LNX1 ZNF608 PADI3 PRSS53 SLC39A12 HERC2 EDAR WNT10A TGFA PEX14 ALX4 PTK6 IRF4 LGR4 LRMDA ERRFI1 FRAS1 FOXP2 HOXC13
